Paper: PMC11074959
Source: Rummagene, which extracts columns of genes from supplementary tables. Genes are given as human symbols even where the study used another organism, and not in the table's order.

Column: mmc2.pdf-0-Gene
Genes (46): DNAJC10, ERRFI1, CLK2, MLLT10, EML3, RBMXL2, CD248, C1QTNF6, SYT8, COL3A1, TM9SF4, CDK10, VPS13A, LDB3, ARHGEF12, KLHDC8A, CHLSN, CCDC70, LRIG2, FGF4, KCTD8, SPATC1, PTPRC, AKAP13, SPTA1, TFB2M, FLNC, CSAD, CCDC88C, TRIM66, PLXDC2, CCDC174, TDRD3, POLE2, SLCO6A1, CPZ, FAM135A, TMEM245, LRTM3, ROBO4, FAM194C, MTOR, COL15A1, F13A1, BUD23, HERPUD1
